Paper: PMC13710230
Source: Rummagene, which extracts columns of genes from supplementary tables. Genes are given as human symbols even where the study used another organism, and not in the table's order.

Column: Supplementaryfile1.docx-9-Item
Genes (6): C2 C3 C4A C5 C6 C7

Column: Supplementaryfile1.docx-10-Item
Genes (5): ACKR2 CENPX DIO2 MAB21L3 UBA7

Column: Supplementaryfile1.docx-12-Item
Genes (5): ATP5PF F2 F3 F5 F7
